Source: Rummagene, which extracts columns of genes from supplementary tables. Genes are given as human symbols even where the study used another organism, and not in the table's order.

Genes (5): ITGAM CCR7 CD79A CEACAM8 CD19
Column: fimmu-13-1043111.pdf-4-Unnamed_1

Paper: PMC9691973
